Paper: PMC7293752
Gene lists read by software from the paper's tables and supplementary files (Rummagene). Names were converted to human gene symbols, whatever the organism studied; row order is not kept.

Column: NP2020-6970190.nxml--Substrate
Caption: future treatment possibilities. We have collated a list of the identified CDKL5 substrates in **Table 1**  Substrates of CDKL5MeCP2Dnmt1NGL-1Amph1HDAC4MAP1SCEP131DLG5ARHGEF2EB2SMAD3
Genes (8): ARHGEF2 CEP131 DLG5 HDAC4 LRRC4C MAP1S MAPRE2 SMAD3
